Paper: PMC5897503
Source: Rummagene, which extracts columns of genes from supplementary tables. Genes are given as human symbols even where the study used another organism, and not in the table's order.

Column: fimmu-09-00691.nxml--Mediator
Genes (24): VEGFA CCL2 MMP3 IL6 MMP9 CXCL5 IL1RN CD40LG MMP13 IL18 CCL4 TIMP4 CXCL11 IL10 CXCL10 CCL5 MMP8 CXCL8 CCL11 MMP2 HGF ICAM1 TIMP1 TPO
